Source: Rummagene, which extracts columns of genes from supplementary tables. Genes are given as human symbols even where the study used another organism, and not in the table's order.

Genes (53): ACIN1, APPL1, AR, ATF3, ATF4, BAX, CBFA2T2, CDC25A, CDCA2, CDK11B, CEACAM21, CEBPA, CEBPB, CHAC1, CLIC4, DHCR24, DRAM1, EGR1, EP300, FANCG, FGF7, FOXA3, GDF10, HDAC5, HERPUD1, HERPUD2, HSPA5, JDP2, KLF13, KMT2A, LMO2, LMTK1, MAGI3, MKI67, MMP14, MPHOSPH8, MTCP1, NAIF1, NANOG, PA2G4, PCK2, PDAP1, PDCD1, PDCD6IP, PDCD7, PPP1R13B, PRKDC, RAG1, SESN2, SLC7A11, TP53AIP1, XAF1, ZEB1
Column: v1.xml-Table_2-Gene_name

Paper: PMC4618488
